Gene lists read by software from the paper's tables and supplementary files (Rummagene). Names were converted to human gene symbols, whatever the organism studied; row order is not kept.

Genes (34): ACLY ARHGEF1 ARHGEF2 ATXN1 BACH2 BTN2A1 CLCN6 CRLF3 DNAJA3 EPB41L2 GP9 LRRC37A2 MAP4 MED23 MTMR4 NELL2 NFKB2 NUP153 PCF11 PDGFA PIK3CD PLCB2 PLEC PNN PRMT5 RBL2 SMARCC1 SRRD SUPT16H TBXA2R TNKS TP53BP1 WDR6 ZNF217
Column: mmc2.xlsx-eTable_4-Table_S4_Overview_of_gene_expression_corresponding_to_Fig5_a_d_e

Genes (5): CD38 GPNMB RAB29 SNCA TMEM175
Column: mmc2.xlsx-eTable_6-Unnamed_1

Genes (7): CD38 GBA1 GPNMB GSDME HSD3B7 LRRC37A2 WDR6
Column: mmc2.xlsx-eTable_6-Unnamed_2

Genes (5): CD38 GPNMB NUDT14 TMEM175 ZSWIM7
Column: mmc2.xlsx-eTable_6-Unnamed_4

Paper: PMC13677027
